Paper: PMC11829001
Source: Rummagene, which extracts columns of genes from supplementary tables. Genes are given as human symbols even where the study used another organism, and not in the table's order.

Column: 41598_2024_Article_83558.nxml-Table_2-Unnamed_6
Genes (5): SMARCA4, WDR5, SMARCA2, BCL2L1, BTK
